Paper: PMC11015551 (part 3 of 4)
Gene lists read by software from the paper's tables and supplementary files (Rummagene). Names were converted to human gene symbols, whatever the organism studied; row order is not kept.

Column: 12915_2024_1879_MOESM3_ESM.xlsx-13_T98G_DEGs_D4_vs_Control-Unnamed_0
Genes (2032): IFIT2 CCL2 ARFRP1 NAPRT PHETA1 ADI1 CCDC85B HS2ST1 TRADD SLC27A5 FASTK ROM1 ST8SIA1 SLC44A2 ANKRD52 AATF KHSRP AKR1B1 CNPPD1 PTPRA KCNAB2 CUEDC2 CHP1 SRGN JPH2 FHL3 ZNF415 POLD2 INTS3 LAPTM5 SHC4 MAP1S APRT PEBP1 IAH1 NCOR2 QKI FAM199X SERPINH1 MAP3K6 CNTNAP2 CSNK1G1 CTBP1 ARL4D TRPS1 LAYN TMEM178B TEAD4 NSMF RCC1 MRPL12 ITM2B GOPC ZNF395 SAA1 MAP2K2 RPAP2 CREB3 SNAPC1 VGF UBE2H OTUD1 CACNA1C VGLL4 PTEN PAG1 CRLF1 CDH2 NOG MET CCL15 PTPN13 OAF TBX2 TMEM39B ARHGAP20 ZNF326 AK4 DNTTIP2 P3H3 PLOD2 SNAP25 RAB3C ZFP36 CDC34 INTS1 HACL2 IGFBP2 FRMD6 BIN1 DDX55 HDAC5 MPDU1 TBC1D9B DUSP4 SNX13 AP3B1 THY1 HDAC7 PHB1 RPL41 AFAP1L2 CHRM3 JADE3 GRIN2A FZD4 KIF7 CLMP HSPD1 ELL2 AKNA AP3B2 DPY19L1 FAM219B SLC6A9 RCBTB1 CDK5RAP2 RAB1B MIIP BAIAP2 MAP3K13 F2R LRRC75A ATP5MG TCEAL4 HIBADH KAT7 SMARCD1 CADPS2 SLC66A1 PRR11 ERRFI1 VPS25 PIM1 NELFB PLEKHM2 SRM UCK1 MBD3 METTL1 MPI INKA2 GPR153 B4GALT5 STK4 UROD GPX3 SEMA5A BMP1 PSMD3 NHP2 RRP12 GTPBP1 F2RL1 OSBPL2 EIF6 ZNF622 POLR2E KAT5 MVK SYN1 SHKBP1 RUBCN BCS1L UNC5A SEZ6 TMEM179B SPHK1 RGS9 SMARCA1 ESYT1 ARMC6 GGA2 FXR2 PISD MVP SERINC1 UBE2L3 CAMK2N2 CHMP5 KCTD17 CKLF NUBP2 NEO1 MLST8 PLA2G12A FXYD5 SECTM1 PGGT1B PDE6D SKIL FLNA GPRASP2 VIT SMOC1 KYAT3 NT5DC1 KRIT1 TWF2 GPKOW SLIT2 TMEM121B EPB41L5 ZBTB4 RPL18 TNFAIP8 NCAPH2 SCG2 PPP3R1 RAB34 CTSC TSC22D3 RASSF8 NKD2 RNF34 MT2A CCN4 SAV1 TRPA1 PID1 PIP4P1 BSDC1 PRIM1 TSC2 TXNRD2 MPST DUT GPSM3 SGO1 FNBP1L TRMT61A TFAP4 MRPL55 MAGI3 FGF14 LMF2 TNFRSF21 TRIP4 TMEM130 AGAP1 ERCC6L2 PRKCSH ACSL3 TOX UNK MRPS34 PHF21B EEF1A2 STEAP1 ZYX APOC1 PHF5A DAGLB NUP93 RIPK4 ZNF689 SMIM20 TAPBP PPP1R3F UPF3A PIGS CCDC71 NDUFA13 BAHD1 PPP1R37 PPP1CA TARS2 NDUFA11 RND3 FADS3 S100A13 TMEM132B TBC1D2 ADD3 DLC1 EPB41 ARB2A ZFYVE27 EFCAB7 NPTX1 ADRB1 PPP5C C12orf43 IARS2 MLLT11 NUMB HUNK IRX3 LMLN PTMS EXOC3 RALGAPA2 SLC1A3 HLA-DMA PCBP4 ARHGAP18 OLFM1 PIAS4 CEMIP COL6A2 CSNK1G2 CLSTN1 MVB12A CDC42EP3 KRT7 SHROOM3 POLR2L RBM4 RHOB FNBP1 BCL10 MMP14 GAR1 BAG3 ARID5B AP2M1 TET2 CREB5 WTIP CLPTM1L MYBL1 MIGA1 METTL26 TNFRSF11B TUBGCP2 FOS PREX2 CLPP AKT2 TSC22D2 LRATD1 GABRB3 TGFB2 CDC42BPA TLCD4 MISP3 HLA-DRB1 DHRS7 ZFY POLDIP3 PITPNA WEE1 SRRM3 LEF1 HLA-B BCL3 EIF2B3 ADRM1 NIT2 METRN ANAPC7 RAB39A SLX9 PRUNE2 DHRS11 TMED4 FAM89A PDE10A POFUT2 CDC25A REX1BD ANKRD33B CYP27A1 ROR2 NOP16 TRMT2A TTLL12 CIRBP FAABTP MYLK UBTD1 CLCN7 LRBA CPNE7 C1QL1 ADGRL4 BRINP1 ZMAT3 PRXL2B ID1 HSD17B12 CEP350 RHEB FAM174C TDRKH PIEZO2 NMRAL1 YBX1 PCDH1 CHGB ICAM1 SAC3D1 RRAGB XKR7 P2RY11 APLP1 CDKN2D SVEP1 C1QTNF1 ACKR3 PRXL2C TMEM140 C12orf57 BNC2 H6PD DTX4 ZC3H18 ADGRA2 B3GALT6 RBM47 SEMA3A ATG3 ELAVL2 NFATC4 GPX1 SPTSSA NDUFAF1 NPTN PITX1 FLRT3 UCHL3 CCDC102B CYP2S1 SSBP2 FOXJ3 ARHGAP11A MOCS1 PQBP1 CCT7 ZNF771 EIF4H TUT4 SERPINE1 HSPA4L DNAJC5 MCUB CARD19 BLOC1S6 UPF1 YKT6 DYNLRB1 ETFB SCN8A ABL1 TSSC4 UBXN7 TM2D3 RBM48 TYRO3 RAB13 TYW2 SAMTOR NDUFV1 HTT ZNF268 H1-10 CD81 RPS9 RAB26 PPP1R2 UBE2L6 GPHN RBFOX2 ALX4 CAMK4 TGM2 AGPAT2 CLIC2 PCDH18 CBX6 ARHGAP22 TIMM44 HNRNPA1 SF3A2 FUZ PLD3 CFTR NEDD4L RAB42 ZNF362 TRMT1 TARBP2 ZMAT5 KRT18 ALKBH4 BCAR1 PRXL2A RABL6 MMP24 SLC25A1 TRIQK CCDC7 CYP4F3 EIF5A H2BC21 PDGFB BCL2L2 ELOF1 GRIPAP1 TSPAN7 DTYMK PLK1 ATP5F1D MORN2 COMMD2 STOM KIAA0232 FIBIN CPSF1 IFT88 DTX2 USP25 RBMS2 PICALM RARG SCML1 DAB2 DOCK7 B4GALT4 OGFR TMEM160 CARMIL2 CPS1 CPED1 VEGFA SLC9D1 SERINC3 KCTD12 NCOA1 SCAMP1 CDC123 FAM167B ADAMTS15 PPA2 CROT PYGB EIF3B VOPP1 PLCL2 NT5C IFI44 C8orf33 STK38 MGST2 CABP4 EIF2B4 PLIN2 AKAP6 PJA1 MUC12 ACYP2 ZNF385A DZIP1 BBS7 CTTNBP2 MMP28 SNF8 GNG2 BNIP3 ZNF282 FBLIM1 TMEM175 PKIG KIFC2 MFGE8 ASPH MMP3 AP2A2 SLC19A1 ROGDI MTIF3 RIMS3 OSBP2 PPCS SELENOW ZDHHC20 IER5 NPDC1 HDHD3 PBX1 ALDH3B1 IFT25 CARD10 SLC50A1 MCRIP2 CCDC28B KIAA0930 BORCS7 SEC11C RNF168 CHCHD3 SERTAD4 PRPF31 PDE12 TSPAN4 NKAIN1 BDKRB2 SCAMP5 DOHH ABLIM3 HMX3 RAB3IL1 ZMYM3 SORCS2 THOC6 CHAC1 DRD2 TTF2 NOL6 CDC16 C17orf58 ETV5 ECPAS CPLX2 NABP1 FILIP1L PIGQ GPX7 CDC20 TFPI2 SBF1 ALKBH7 DIS3L2 POR ATP5IF1 GALK1 TPP1 IL13RA1 NCOA6 CDH15 RAB5C PIR PFN2 NFIX BRD3 RPA3 CASP1 LY6K TRIM41 ZFTRAF1 NBPF14 CACNG2 MX1 CXXC1 WASF3 RNF152 YEATS2 TAPBPL HSPB1 ARPC1B LIX1L ARK2C SELENOT ITPRIPL1 SH3BP4 FAM53B KIF22 ATP9A OLFML2A HMGA1 P4HA1 CYBC1 SH3BGRL PIK3C2B GINS2 BDNF ERMP1 TXNIP RNPEPL1 AGFG2 CXCL12 RAB15 HLA-DRA PIBF1 AVPI1 G0S2 POLR1G IFIT1 PDCD11 SAT1 CRACR2B RPL28 ATAD3B STK17B TMEM250 SOAT1 S100A4 WDFY1 GPS1 MAPK3 AXL ENOX1 NDUFS7 DCBLD2 PPIF CCDC92B RAPGEF1 ZNF205 CHN1 MCTP2 FAM167A MRM1 TOMM40 CEP131 FOXL1 NSG1 GPCPD1 MN1 MAPK8IP3 B4GALT7 COL18A1 DEPTOR PTGES2 POC1A SLC16A4 BLOC1S1 ERF MTURN HLA-A IER3 NT5C3B THBS1 LIMS1 CHML HERC2 NOSIP STS TRIM9 SGCE AP3D1 QPCT DYNC2I2 GNPAT TMEM59 AP1S3 TMEM41A CLEC2B CCDC112 IMMP1L UBXN6 RNF111 PLEKHA6 FAR2 TMEM208 FAM117B SPATA13 LYPLA2 HYAL3 NDUFC2 FAM171A2 DPAGT1 PM20D2 ETV1 METTL23 FAM219A PELI2 CLCA2 PYROXD1 ARL2 ASPSCR1 FBXO2 UBE4B EMC7 SLC4A2 USF2 ATN1 THAP7 MTHFD2L KLHL22 MOB3A GIGYF1 CASK PEX26 USP9X FAN1 MED15 TRAPPC6A SERPINB8 ACTN4 DDX49 PHLDA2 IFFO2 AKR1B15 QSOX1 ADRA1D TLE3 RPL26 VPS37B PLXND1 BBLN DISP2 BEX1 UNC5C KMT2E HES4 SLC39A7 KCNK3 GIT1 CHST1 CIAO3 SMIM29 HACD3 TBCD RNF135 FMO4 RHOC STAT5B BMP2 TMEM80 MBOAT7 RPS15A TNS2 STRBP SLC16A3 NPRL3 FOSB AK5 MMD ARID2 SENP2 GSDMD CRISPLD2 LMO4 HRAS DHX30 PTPRS FAP RNF150 PBK LMNA DUSP1 VPS51 USP36 C12orf75 RRS1 MNS1 TAOK2 KDM5B TSEN15 TMEM37 SHROOM2 PES1 KTI12 H1-3 PLAT DDR2 NDRG4 NBEA SPAG7 DLST PGLS VCAM1 CCNE1 KIFC3 RMDN3 CCDC90B ETS2 SIRPA FIBCD1 SCPEP1 ISYNA1 ITPRID2 NAV2 BHLHE41 DIPK2A AKAP11 CEP112 CRY2 PTK7 STING1 NCS1 NSMAF CTSO VEGFB DHX32 PTPRU LPIN2 C11orf24 PDGFRA PMPCA TCF12 PERP MAP2K3 POLR2G FN1 NR2F2 FBXW5 ODF2L AHI1 BAK1 MSC PPP1R9B SMAP2 POLR2J SPHK2 HSD17B10 BAX TGFB1 MLPH CHMP6 PHTF1 KCNH2 WDR76 IFT52 PTPA ME1 SDC2 TIMM17B CTH IER5L BEX3 EDN1 SIGMAR1 ARSK SYNGR1 RANGAP1 APPBP2 GCLC PJA2 ALDH1A3 FBLN1 CEMIP2 LANCL1 BIRC3 LACC1 SIPA1L2 MZT2A HIVEP2 PTDSS1 CDK8 RRP1 INPP5B COG6 POFUT1 MTMR10 CLEC11A RSAD1 SDHA NPC2 AFAP1L1 SPRYD3 CCDC69 PGAM1 H2BC5 CRYBG1 ARG2 TGFBR3L TEDC1 MGLL POLD1 NAMPT DHX37 NTHL1 SLC7A5 SLC39A8 DEPDC5 DDX11 IDO1 HHIPL2 FLT1 SKIC2 SCRT2 SH2B1 SAMM50 ATL1 COL8A1 PDE7B TOM1 CD46 DNM2 FURIN PEMT TMUB1 VAMP2 SLC4A4 ASRGL1 NICOL1 PYGL CENPV RIT1 PFKL HSPA1B MMP16 NINJ1 OLR1 TRIM28 RRP1B CX3CL1 STRIP1 RNF126 FNDC3A LOX EGF CUEDC1 NBDY HEXD CYTL1 PSMD10 PLEC PI4K2A YIPF6 MAN2C1 PKN3 BCL2L11 KIF16B THRB SHOX2 GHDC AKT3 VCAN DPM2 WLS KIFAP3 TBXAS1 GLI3 TMEM187 SKAP2 PPRC1 SLC23A2 SYMPK MMAB GCA ARHGDIA GABRE GOT2 NTAQ1 PLK3 PLA2G4C CYP39A1 ATP1B1 RIMKLA YWHAH IL15 MGP CCL26 TENT5A SPAG4 MRPL4 UNC119B IFNGR1 ACP6 INTS6 IFIH1 WDR53 LMBRD1 RANBP3L E4F1 SNCAIP HTR2B S100A3 MCOLN2 TBL3 PPIC SPATA6 USF1 PCBP2 IGFBP6 RUNDC3A BAZ2B TGFB1I1 SGCZ UGCG EXTL3 ZC3H13 TSPAN17 SETD1A CHRNB2 UPP1 SEPTIN3 SUSD2 RARRES1 KCNE4 HGH1 CHMP1A PYM1 PPP1R15B LIMK2 CCDC86 SH3GLB1 EFS PTGFRN NUDT22 RUNX3 SHISAL1 IRX2 PDPR ASCC2 GGT5 STX10 PRKACB HMGCS1 HNMT DPT TRIOBP AUTS2 ARMC9 PSMA4 DDRGK1 A2M CENPM SMAD3 SMAD6 PPFIBP2 ZNF511 PHLDB1 TRAF7 KBTBD7 RAB8B GPRC5B MIA3 TMEM63B HNRNPH2 ATP8B1 SLC52A2 ZBTB37 PPM1L CDC42EP1 TACC1 RECQL4 SLC25A22 FBXL12 RB1CC1 CPD PET100 SHARPIN TNC EOLA2 HTRA1 DCPS TRIB3 SCARB1 WDR26 FNDC3B MASP1 DGCR6L NUDC SGTA CARS1 RPUSD3 ZMYM2 GTF3C5 HLA-F PHYH GPRIN1 RPS6KA4 LDHB BLTP1 CTU2 STC1 WNT5B PHRF1 BACE2 PCCA ZMYND19 CXCL3 RBFA CAVIN1 BIN3 ARSL EFEMP1 NIPSNAP2 CD82 KLF10 CFI MLF1 ABCD1 VARS1 NALF1 TRAPPC1 SCLY EIF4G3 TSPO NARF PLS1 HMGN5 FSTL3 RPL39L CAMTA2 OCIAD2 UTY VPS54 SYT14 POLR1E UQCR11 FOXC2 FKBP10 PGM1 MFSD12 TCN2 PFDN6 CLUH H2AC6 CBLN2 TNFRSF19 GDAP1 ZDHHC4 DPF1 NUDT1 AKAP8L ANKH MAP7D2 ID4 SVOP SULT1A1 ECHDC1 ZNF503 NF2 S100A11 MAPRE2 ATP11A TAF1C ALDH2 EPN1 DESI1 NTMT1 POLA1 STX5 LRP4 ZWILCH AHSA1 KLF2 RTF1 GPR19 PEX11A ITGA1 NMT1 MRPL2 DDX3X PITPNM1 HADH CETN3 EIF3G TMEM151A WDR62 MGAT5 DTX3 ATP6V0A2 YAF2 WSB2 NOMO1 SH3BP1 ARHGEF2 ZNF385D TROAP SPSB3 PARP10 STARD10 RAD51 RNF214 OLFML3 BCKDK DAPK1 NOL4L NPR2 APOO NHS BRD9 ZNF787 NRDC PLEKHA5 PNPLA8 FGFR1 SERINC2 PRRC2A PTPRM COL7A1 VDR ATAD2 CDT1 SART1 CKS1B LMO2 CD9 RALY ZNF264 NACC1 MARK2 B3GALT5 POLR2I SCYL1 DTX3L SARS2 PHF21A ILKAP ANTKMT METRNL NCKAP5 RPP25 SNX2 MOB2 CCN3 IFRD2 PLXNC1 PTPRH DCTN1 DMWD PCSK2 MOSPD1 KNL1 RASL11A PMP22 MFSD1 PIGZ ATRN ORM2 CHD2 SLC12A4 DIAPH2 ATP6V0D1 YIF1B ALG12 REPS2 ULBP1 CDH6 ANKIB1 PSMD7 EMP1 METTL14 PTBP3 MAP3K14 LDOC1 SMG9 TCEA2 GPAA1 CTU1 PCYOX1L PRKCD BICDL1 WWTR1 TMEM256 PGBD5 NAA38 SOST HMGCR RAB11FIP3 RNF167 ADAM15 SNX7 PAMR1 TMEM158 IGSF10 FAM89B ADISSP NDUFB8 VCF1 OGDH VAMP3 NDUFB7 TTLL7 IMPDH1 KLF13 MPG ESRRA GPX4 MECR PIGX UBALD1 FPGS GATD1 MINDY1 TMUB2 ID3 SCG3 VAMP5 TAX1BP3 SPON2 CCDC107 SYT11 CELSR3 F3 EIF1AY RABGAP1L GBP2 BRAP MYH10 HERC1 JAK1 NCLN CRIM1 PTPRJ SLC16A6 TUBG2 TOB2 CLIC1 TMT1B ZNF528 CD74 STEAP2 CAPN1 ZDHHC14 MZT2B SHROOM1 CIB1 AP1G2 LPAR1 CCDC124 PTGS2 AIP TRIR HR RCN3 SLC41A3 COPE IGFBP7 DAAM2 TMEM141 UQCC3 KIAA0319L RPS14 STK17A PDK3 POLR3K EPHA4 KLF12 CYP1B1 CDK5R2 AFF3 RB1 GNB2 TMEM109 KIRREL2 GALNT18 EPHA2 PALM2AKAP2 INTS11 UBE2M TNFSF10 KTN1 HMOX1 BGN TRABD2A TMEM230 DYNLT3 CDKN1A IDH3A SESN2 SMARCB1 AP1S1 EXOSC5 MAF1 UQCRHL PARPBP MCM5 DGAT1 CD68 GFPT2 FOXRED2 TNFRSF12A ZSWIM5 PACRG VKORC1 HSPE1 IL4R MYL5 H2AC14 NOL12 SVBP PSMD5 SV2A MADD MAFB PDZD11 BCL7C XRN1 INO80 ADCY7 SCARB2 EFHD1 MAN1A2 S100A8 MRPL47 SSNA1 ST3GAL4 C1QTNF6 MXD3 FUCA1 LSM7 GRINA PPIB GADD45GIP1 CAT LPCAT1 CHD7 ACVR2A HIRA GPSM1 CNN2 PPDPF IFTAP CEP19 ANGPT1 PTPRN CST3 HECTD2 GREM2 SYT5 ATF5 INHBB NRIP1 BDH1 PAWR ISG15 CCND1 DNPH1 PPP1R16A TMEM42 H1-0 NPM3 RPUSD1 PPIL2 USP3 EXD2 ZNF609 TMEM120A SLFN5 MRS2 DPP7 BNIP3L MARVELD1 TCF7L1 NEK1 LRCH1 KLF5 STAMBPL1 DENND4A ZNF639 FOXL2 RPP40 CNPY2 AKR1C3 KLHL5 ANKRD13B TUSC3 KIFC1 RPS3A YPEL3 SVIP NRBP1 ARHGDIB APOL6 PDE4DIP IL6 NSUN2 RNF40 IFI35 LIMA1 TMED5 AURKB CYGB ANO10 SH3BP2 LCORL ATG2A DPYSL3 SLPI FZD3 CCNDBP1 MRPL27 APMAP FGF13 WDR18 DENND2A SLC26A2 ITGA11 MRPL54 KEAP1 SMURF1 KCNH6 IL1R1 HSPBP1 A4GALT MAPK8IP2 PAX5 GLUL SLC9A9 NMNAT2 CLSTN2 SIL1 IPO11 CLDN11 ADGRL1 VPS45 MFSD6 DAPK2 HCN3 EIF4A2 CSKMT NPTXR RABEP2 CRYL1 SMPD3 STMN3 ERC1 GRB10 ARRDC4 PAK2 DPYSL4 NEDD9 NUDT5 SNTG1 CITED4 FERMT1 FBXO45 MARCHF4 SELENOM MRPL57 TMEM145 EXOSC4 ALDH3A1 FASN CYB5R1 PAM CCDC32 SLC2A6 CABIN1 NIBAN2 FLNC EIF3D PLA2G4A NRXN3 FBN1 KDM5D ZBTB18 CARM1 FKBP8 ZNF629 SLC7A2 LGMN NDUFV3 SHISA4 EPDR1 RARRES2 NRM MGMT PCYT1A GET3 ZMIZ2 SLC68A1 TSC22D4 AHNAK2 CNKSR3 GBE1 HMX1 SEC61A1 DEFB1 TRAP1 NOC4L BSG PPAN PRR7 AKAP1 LGALS1 SCARA3 SCUBE1 CPTP POGLUT3 PRSS35 NDUFB5 AP2S1 ZBTB45 YJU2 RPN2 MEIS2 NRG4 ZNG1F TCAF1 ADSL SLC8A2 SLC16A7 SLC14A1 PRMT1 CSNK2B RHOBTB1 ASB7 CERS5 CDC42 ETFDH EPHB4 BSN RCN1 SLC5A3 NFASC S100A16 APOOL KREMEN2 GALNT9 TBC1D17 S100A9 RPS4Y1 PROSER2 RPL18A CD24 ARMCX3 HLTF ARMCX1 TRNP1 AAMDC STK16 RPLP0 PCSK1 COL16A1 TFE3 SCAND1 XPNPEP3 ASS1 POGLUT2 IRX5 LDLRAP1 BAD TTLL4 SQOR PAPSS2 MAN1A1 FASTKD4 ATAD3A SDC4 NUP50 USP9Y BORCS6 SH2D4A KRT81 PRR3 HSD17B14 PTPN14 ZFP36L2 PMEPA1 ESS2 PLPPR2 FKBP9 MCF2L RRP7A MGAT1 FSCN1 HLA-DMB SEPTIN8 CCDC191 WDR17 RTN4R ARFGAP1 MVD NECTIN3 PTGFR SEZ6L2 SF3B5 CP CHRM4 CCNE2 KCNC1 MCCC1 SLC25A10 APH1B IFI6 CSRP2 TUBA1C ETV7 VPS39 SIVA1 EMC2 LIN28A CTDSP1 ITGA4 GADD45A SCRIB MTHFS HSD17B11 ZC3H7B PLCB4 OGDHL CXCL8 PDK1 HAUS7 CCDC136 EIF4G1 TMED1 BMP7 INO80E SLCO2B1 GYPC COL14A1 CPT1C RABAC1 SLC35B2 LTBP1 TAGLN2 PEG10 CDK6 CIZ1 CAP2 KIF5C TMEM100 NR2F6 CLPTM1 UFM1 TMEM203 PDCD7 PPP2R5D PTOV1 CYP4V2 SLC36A4 SRGAP1 HOMER3 MYO1C GJA1 NDFIP2 UNC5B MRPL28 MRPL18 SLBP ZBED3 HLA-DPA1 LHFPL5 CDK5 TJP1 SIX5 NFIL3 CYRIA TMEM65 MCRIP1 SERTAD3 HBP1 PPP1R14B SNRPD3 CBLB NXN TMEM222 ARLN GARS1 PROS1 MRPS18A FAM162A RIMS2 B3GNT9 AGT MRPS28 BOP1 RTL8C AP1M1 RPS10 PLEKHF1 P2RX6 SH3RF3 SGSM3 BOK GABRA2 HIVEP3 HGS POLR2A ZNF768 SLC3A2 POLE3 PEX16 CYP20A1 SGF29 CALHM5 ZNF280B ST6GALNAC4 TUBGCP4 KIF21A TINAGL1 COQ8B MYH9 S1PR3 MPHOSPH6 HACD2 RPAP1 RARA BRIX1 AUP1 SALL1 CHST14 UNC13A SARS1 AP2A1 FBXO44 ARV1 MED11 GNG4 SYNM GUK1 RUSC2 SAMHD1 DOK4 VAV3 CFAP69 FCGRT MTG1 ZNF358 MICAL1 JAG1 SYNDIG1 SPPL2A CINP COL1A2 CWF19L1 OGFRL1 LIFR NPAS3 KDELR1 SIRT2 TMPO MANEAL GBP4 SEPTIN9 RPS6KB2 EMC1 ATP11C IGFBP5 MFHAS1 LOXL1 SYP INCENP PIK3CA CPE RAB11A TUBB6 RCAN3 NRP2 PRDX1 TCEAL3 YDJC PELI3 DSCC1 TELO2 HTR7 DKK1 PNPLA3 SLC26A6 RTN4RL1 TRIM13 HSD17B2 GPRC5A OTUD5 ARMCX5 PDGFD RIMS1 ZFYVE9 MAP2K7 VLDLR HTRA3 GLCCI1 MTA2 SORBS3 ACAA2 H3C10 SEPTIN6 LRRN2 AMOTL2 BPIFA1 CNNM3 SLC39A10 FAAP100 PSMC3 CHTF18 TK1 CPVL ALDH3A2 NRGN ABCG2 SYNC ACSL4 ZNF703 SERPINB2 GCAT ENDOD1 CPLX1 ITGA8 UBQLN4 GAS7 RFWD3 MKNK1 UBA1 SCARF2 SLC7A11 CENPB CCDC152 MICOS13 L1CAM SQLE NEFH MCAM CCNL2 PDZRN3 DNASE2 TBC1D4 ISOC2 P2RX7 RPL22L1 YPEL5 MEIS1 ANKEF1 SMIM13 GOLGA8B CCDC9 TAF5L FKBP7 NUDT4 ENG F8A1 MOCS2 CDIPT FYTTD1 CEP152 LY6E BBX GFUS AIG1 NBPF26 TSC22D1 PALS2 TNRC6A RIPOR3 COL6A1 ISOC1 MSX2 UAP1 ADAMTS1 TTC9C NHERF2 PLPBP FRMD4A CDC37 ZDHHC12 PTDSS2 FOXG1 PHF19 NMT2 ZIC2 GPR137 PRKCI ACAP2 AKT1S1 COX5A

Column: 12915_2024_1879_MOESM3_ESM.xlsx-13_T98G_DEGs_D4_vs_Control-SYMBOL
Genes (2032): TMEM130 PNPLA8 ZFYVE9 PHRF1 MT2A PPFIBP2 GABRE COL1A2 BBX ASPSCR1 FILIP1L CLPP CHGB ISG15 COL8A1 CITED4 AP2A2 PTGFRN NRP2 ROGDI CEP112 SENP2 DUSP1 LDLRAP1 SMIM29 PMEPA1 AK4 KCNK3 LRRN2 TRADD STX10 HLA-DRA FLNC CCDC191 CLUH PHF5A ZNF385D DPM2 AP1G2 MOSPD1 CCND1 EPDR1 STAMBPL1 RAB34 DDR2 MGMT ZNF771 SH3GLB1 H2AC6 TMEM132B MSC HHIPL2 EXTL3 RIPK4 NEDD4L SOST ETV5 CLIC1 TOM1 MYH9 PEX11A PAG1 GPX3 NUDT22 ARRDC4 CCN4 FYTTD1 FMO4 GABRA2 CYP1B1 SGCZ MFSD1 MFSD6 CLEC2B TIMM44 CYP2S1 ANKRD33B GREM2 EXOC3 HTRA3 LYPLA2 IGFBP2 GAS7 KDM5B NAV2 FGF13 MRM1 CHN1 FAM219A ASS1 TOB2 DCPS CDIPT EXD2 YEATS2 ARPC1B AKR1B15 TIMM17B HERC2 INTS11 LMNA EFEMP1 FLT1 PDCD11 COL6A2 ARHGAP20 VPS37B MRPS34 RPUSD1 OGDHL PNPLA3 DOK4 PCDH1 ASB7 ABCD1 CDK5RAP2 SIGMAR1 TWF2 ICAM1 EIF2B4 SYT14 APMAP EPHA4 RPS9 SYT11 PEG10 FKBP8 UBE2L6 A2M CPLX1 MYBL1 TUBB6 SDC2 DPAGT1 MAN1A2 TNFSF10 TUBG2 ARSL CPTP SLC50A1 ZNF787 NT5C3B RHOB CDC34 RB1CC1 KDM5D MT-ND6 FOS SCARB2 GPX1 NCOA1 NDUFA11 RABL6 MOB3A NR2F6 PLEKHA5 CHMP5 CARM1 KCNC1 SELENOT WDFY1 MRPL55 PCCA MRPL12 MED11 MCM5 POLR2G SPATA13 CCNDBP1 CTSO MRPL18 NHP2 DEPDC5 GNG4 DPP7 PLK1 LCORL SLCO2B1 VAV3 LACC1 FAM174C MAP2K7 RARG ADRA1D CETN3 GPRC5A HSD17B12 ATP9A RPS4Y1 NOG CNPPD1 MTA2 ZNF264 NOC4L NCOA6 RUNX3 WDR76 KIRREL2 GALNT9 KCTD17 TRMT2A FAAP100 GBE1 UPP1 TSC22D4 SCARF2 TK1 F3 CPT1C TRIM9 TGFBR3L SGTA CEP152 ARHGAP22 DAPK2 MVB12A MVD SHROOM1 MLLT11 CRYBG1 TMEM222 POLE3 IARS2 ST6GALNAC4 IFIH1 BGN KIFC1 HIBADH SYNC BCL2L11 NOMO1 CD24 CDH6 MAGI3 CRACR2B PTPRH ADGRA2 WWTR1 PDK1 SYP NMT2 DHX32 PI4K2A CARD19 AP1S3 UNC5B CDC16 NT5C GUK1 SCML1 TSC22D2 SESN2 SLC23A2 PTPRA WDR26 TTC9C ARFRP1 SCRT2 COL6A1 TRIQK ADGRL1 EIF6 GRIN2A ALDH3A2 HLA-F UBXN7 NACC1 HMX1 TOX MCRIP1 NCOR2 ACSL3 WDR53 SHC4 SERPINE1 SH2D4A MAP2K2 METTL1 ANKRD52 ZMAT5 ZNF622 MOCS1 INTS6 GADD45A POLA1 CXCL8 TSPAN4 PYROXD1 ITGA8 DDRGK1 RGS9 PSMD10 CDK5R2 KIFC3 AAMDC ERMP1 RPS6KB2 BORCS6 SMARCD1 FAM117B SMARCB1 SVOP DPT GFUS AP2A1 TLE3 NKD2 TMEM63B SLC12A4 HSPA1B AK5 ARID5B DAGLB CHRNB2 GPCPD1 NCLN SGO1 GPRIN1 DNTTIP2 BAD BAX ZNF703 BPIFA1 MAP3K13 XKR7 USP9Y ACYP2 MGAT5 HS2ST1 PPIL2 PTMS PYGL OTUD5 DENND4A CDC42 SH2B1 CACNG2 SAMTOR NDUFAF1 MRPL57 PLPBP CDC42EP3 DYNC2I2 CTBP1 YAF2 ATAD3A ATP6V0A2 TMEM120A SNX13 MOB2 FIBIN ACAP2 DHRS7 NUDT5 BSDC1 PEX26 SLC41A3 RNF150 RPL28 ACKR3 TBX2 MPHOSPH6 MAPK3 NEK1 BRD9 S100A9 ZNF268 PAM CDH15 GIT1 PLCB4 ELL2 ARHGDIB MAPRE2 NUP50 PFN2 SNAP25 GOPC MTG1 RAB11A TCEAL3 CCDC124 TNFRSF21 PYM1 DAPK1 C8orf33 VAMP5 PDE12 PCDH18 ZMYND19 TNFRSF12A ADAM15 KIFAP3 ROM1 GPX7 MRPL4 C1QL1 HLA-DRB1 USP9X SCAMP1 PLEKHF1 PCBP2 MISP3 TRIM41 ZFP36L2 NECTIN3 CFTR PCBP4 BIN3 RAB5C SCUBE1 CCDC112 CHTF18 SCPEP1 TCAF1 DIS3L2 STRIP1 ADD3 RTN4R CBLN2 SIRPA NIBAN2 HSD17B11 MMD FSCN1 MLF1 MARK2 SERPINB8 PRMT1 PPM1L UGCG SLBP TUBGCP2 H6PD B4GALT7 CRISPLD2 ZBTB4 METTL26 CDC123 NDUFA13 ATP8B1 RNF34 FOXL2 HTRA1 IRX2 IDO1 ENDOD1 VLDLR SORBS3 MAP1S GCAT LRRC75A PDGFRA NBPF14 CCDC86 OGDH PHYH IFIT1 CDC42BPA PLA2G12A RCBTB1 IRX5 PIBF1 SLC9A9 RAB3IL1 TJP1 HIVEP2 ADAMTS1 DESI1 EIF4G3 CPLX2 AP2S1 ASRGL1 PPDPF KYAT3 GNG2 GPR153 JADE3 ATAD3B ZNF503 ERF PAK2 UQCC3 SAV1 CAMTA2 SEMA3A PGBD5 KRT81 KIF7 SELENOW RAB3C SLC9D1 PIR MZT2A NUP93 ARFGAP1 SPON2 SIL1 NAPRT APOL6 EIF3B SHROOM2 NKAIN1 ID4 AUTS2 BEX1 PPP5C PKIG CENPM GOLGA8B PES1 PTPN13 CTTNBP2 AKR1C3 SLC68A1 SV2A MNS1 NRXN3 YPEL5 BIN1 ZFP36 MICOS13 TBC1D17 KBTBD7 ADCY7 STAT5B ALDH1A3 CHP1 UBE2H LIMA1 MPG SEMA5A ZNF205 BNIP3L NDUFV3 GAR1 PPP1R9B PTOV1 HGS MMP16 TBCD PDE4DIP C12orf43 RPS10 IFI35 NDFIP2 VCF1 SCARA3 KMT2E NUDT4 PID1 BCKDK NPDC1 CSNK1G2 BSG CIRBP HLA-DMB COL14A1 PPA2 MARVELD1 SLC25A10 GPHN AKAP6 PM20D2 CPS1 CHD2 SECTM1 BACE2 FASTKD4 ERRFI1 SYT5 MAFB PRKCD PFKL IDH3A BEX3 TARBP2 FBXW5 TRIOBP MIGA1 DRD2 ARMCX1 CCL15 BDH1 VGLL4 FUZ ARHGAP18 BNIP3 ST8SIA1 PHLDB1 VPS25 APOO GPSM3 CKLF RHOBTB1 PMPCA SCAND1 MCAM POGLUT2 RNF152 KAT5 TELO2 METRN SHOX2 CYRIA FZD3 NT5DC1 SSBP2 SMG9 CCDC28B CAT ANO10 GFPT2 ALG12 CRLF1 POLR2J FN1 GOT2 PTPRS MAP2K3 PPP1CA PDK3 PTK7 GNB2 MBD3 PSMD3 ALDH2 SLC16A3 TROAP PIGZ BDKRB2 SNX7 UQCRHL PPIB LDHB TGFB1I1 TMED4 ALDH3B1 MET TRABD2A NPAS3 CROT DCBLD2 NAMPT RPL18 CBLB ALKBH7 SERINC2 VPS51 PELI2 HSPB1 SLC7A2 SYN1 RPL26 AKT3 CHML CIAO3 RABGAP1L KCNH2 NINJ1 SPATA6 HLA-DMA ANKRD13B SMAD6 NPM3 PPP1R2 RTF1 AFF3 PTPRM FAP NF2 DTX4 TPP1 FOXC2 F8A1 UPF1 DUT BAG3 UFM1 NCS1 ANGPT1 FAR2 NMNAT2 SMURF1 NUDC CDT1 INKA2 CCDC32 KLF13 CIB1 TMEM109 TAX1BP3 CSRP2 OLFML3 IFTAP F2R CXCL3 HACL2 GRINA FAM171A2 HMGCR PIK3C2B B3GNT9 FURIN CTH ACP6 PJA2 CCL26 CDC20 CHD7 DNAJC5 MTIF3 SGSM3 MCTP2 ZBTB37 RUSC2 MCF2L KLF10 TBC1D9B STRBP AIG1 PRKACB AMOTL2 MGP POFUT2 FNBP1 TRIM28 HDHD3 C11orf24 EEF1A2 SHISAL1 STOM TCEA2 HR RTN4RL1 MMP14 VIT ZWILCH TMED1 KLHL5 ARB2A CCDC71 DPYSL4 HSPE1 GBP2 FNDC3B ZSWIM5 FOXRED2 KCNE4 PAPSS2 SIX5 TMEM42 TMEM175 VAMP2 DDX49 PJA1 KLHL22 PAMR1 FBLN1 EFCAB7 B4GALT4 TUBGCP4 NARF H1-0 BMP2 PLPPR2 UQCR11 STK16 MAF1 SDHA HSD17B14 RARRES1 MBOAT7 ZDHHC20 CCDC152 TFPI2 TOMM40 HNRNPH2 MOCS2 BRAP LEF1 FERMT1 RSAD1 UBE2L3 GRIPAP1 SRRM3 SLC4A2 CCDC69 LAPTM5 TMEM158 NHS CADPS2 SMPD3 EDN1 PREX2 CHAC1 SLC16A6 RNF135 KDELR1 OTUD1 AKAP11 GPR137 ARHGAP11B L1CAM CD81 HMOX1 CDKN2D STEAP2 YIPF6 SAMHD1 TMUB1 MARCHF4 ESRRA CLSTN2 RALY MRPL27 ISYNA1 ZDHHC12 OCIAD2 SLC7A11 TNFRSF19 ANKH SLC25A22 AVPI1 PIGX LTBP1 CAPN1 NRIP1 PARPBP TMEM141 BORCS7 MAN2C1 IMPDH1 HERC1 SLC39A8 BLTP1 DLC1 PTGES2 ACSL4 G0S2 TMEM151A DYNLT3 PLXNC1 CUEDC2 WDR62 IMMP1L PDZRN3 FAABTP IL4R LHFPL5 FOXG1 ABLIM3 ATP6V0D1 SNTG1 TMEM41A CFAP69 AKNA BCL10 C12orf57 SART1 SH3BP2 NTHL1 MTURN STS NEO1 CD68 ZC3H18 ITPRID2 KCNH6 SEPTIN8 MAP3K6 RPS15A NUMB TAGLN2 CCDC7 ASCC2 TRIP4 DNPH1 UCHL3 TMEM121B NDUFV1 DTX2 VARS1 PHF21B ARMC9 NDRG4 GPRC5B SEPTIN9 ZC3H13 TMEM208 CHRM4 DLST NUBP2 ZNF395 RCN3 MRPL54 JAG1 HDAC5 TSC2 GALK1 UPF3A PPCS PRRC2A QSOX1 THBS1 SLFN5 PCYT1A LRP4 TENT5A TRPS1 PRKCSH ATG2A TARS2 BCL2L2 PCYOX1L THY1 PSMC3 ZIC2 APPBP2 EFHD1 SLC19A1 LIX1L GABRB3 DOHH RIT1 CACNA1C POLDIP3 SBF1 REPS2 MECR CLCA2 ZNF629 IER3 ABCG2 LMO4 TSPO CCDC85B PHF21A RAD51 H2BC5 RPL18A ITGA11 COL7A1 PEBP1 MEIS1 CCDC136 POLR2L NPEPL1 CAMK2N2 EPB41L5 PLEKHM2 PLA2G4C GPR19 TMPO ATRN CHMP6 CLDN11 VEGFA UAP1 SHISA4 NEDD9 ISOC1 ACAA2 SLC8A2 SLC26A2 DNASE2 B3GALT6 CASP1 SLC26A6 HBP1 CABIN1 MGST2 TYW2 RRAGB ANAPC7 H2BC21 VEGFB METTL14 RAB1B USP3 NBL1 KLF5 PLD3 S100A3 TSEN15 CYP20A1 BAZ2B TAF1C ATP11C EIF5A PTPRJ ATN1 IRX3 PET100 NABP1 CPE DIAPH2 PRR3 SETD1A NALF1 PDE6D ARL4D RPS6KA4 PTEN WASF3 DPY19L1 METRNL MPST TEAD4 SAA1 PBK RPP40 FKBP9 NBEA ZNF362 KIAA0319L AFAP1L2 IFI6 TMEM179B SPHK1 RPAP1 MPDU1 S100A8 PDPR FNDC3A DMWD HES4 TET2 TINAGL1 PLEC SH3BGRL SYNDIG1 NMT1 MVK S1PR3 PPP3R1 ZYX ANTKMT ETFB FOXL1 HEXD IFT88 TRMT61A OSBP2 ZMIZ2 DKK1 SCAMP5 ZMYM2 MYLK TEDC1 EIF3D PTPA ATP1B1 WEE1 AP1M1 ZNF358 POLR1E RANBP3L PGM1 SVBP IFRD2 NHERF2 TNC RABEP2 ARHGDIA PPRC1 CENPV SLC5A3 SEZ6 CAMK4 THRB C1QTNF1 PAX5 VPS54 P2RY11 SUSD2 TMEM256 GHDC GADD45GIP1 TRAPPC6A TRAP1 H1-3 ITPRIPL1 ARMCX5 TLCD4 ASPH PITX1 VAMP3 SERTAD4 PHTF1 KRT18 SVIP NSUN2 CD9 CLIC2 BBS7 NOP16 YJU2 FGF14 CTDSP1 TXNRD2 ZNF326 FZD4 BICDL1 ZNF385A SPTSSA MMP24 ATP5F1D LOX FBXO2 LSM7 STK17A MAP7D2 ETV1 SLC4A4 SHKBP1 BCS1L RPS3A MLST8 GYPC APOOL RANGAP1 BLOC1S1 C1QTNF6 YWHAH NBPF26 TNFAIP8 RPAP2 RRP12 BDNF RNF126 CYB5R1 TMED5 SLC6A9 SCLY PRUNE2 ESS2 FBXO44 CAVIN1 AGPAT2 RBFA TMEM203 CDKN1A RABAC1 RALGAPA2 PCSK1 MIIP VGF PALM2AKAP2 CNNM3 BRD3 RNF214 ETV7 WDR17 ADRB1 INO80E PTGFR NOL6 DENND2A PITPNM1 RPLP0 NPTN DAB2 AP3D1 CLPTM1L ILKAP OAF STK17B LIMK2 ID3 NCAPH2 FGFR1 TMEM37 NSMAF SNX2 AP1S1 KIF21A YIF1B UBALD1 CLCN7 HTR7 RARA APOC1 CCDC9 SPRYD3 LDOC1 PRR11 ELOF1 POLR2I PLEKHA6 ADI1 PPP1R3F GPX4 TBC1D4 MANEAL H3C10 AGFG2 HIRA CLEC11A PEX16 OLFML2A P2RX7 FRMD4A SAC3D1 GTF3C5 STC1 TMEM187 MORN2 DISP2 NXN LPIN2 SGF29 ARG2 PRR7 ZBTB18 PSMA4 COPE MINDY1 HLA-A CP RASL11A CHRM3 FHL3 TUBA1C SYNM FAM199X VCAN TFAP4 MMP28 LMF2 THOC6 RAB15 POLD2 RNF167 NICOL1 GPRASP2 PDE10A SCARB1 JPH2 RASSF8 ZNG1F ITGA1 CSNK1G1 EMC7 PICALM UBXN6 UBE2M REX1BD BSN KLF12 COG6 A4GALT STEAP1 RBFOX2 GNPAT RIPOR3 COL16A1 YPEL3 SPPL2A EPN1 LY6K NPR2 GIGYF1 LANCL1 SLC66A1 GATD1 DPF1 RAB39A SLC35B2 UNK SIVA1 HTR2B SLPI STK4 KIAA0930 DAAM2 TGM2 PCSK2 MRPS18A EOLA2 FAM89A LMLN GET3 CASK CYP4F3 SF3B5 ARMC6 SH3RF3 DEFB1 NTMT1 AIP NTAQ1 NDUFC2 NPC2 LMO2 PAWR ZDHHC14 P3H3 SQOR NPRL3 RPL39L SELENOM DDX55 VCAM1 KRT7 BCL7C SULT1A1 SLIT2 HNRNPA1 MTMR10 SH3BP1 RAB26 EPHA2 GJA1 FAM89B FSTL3 NFATC4 SF3A2 BBLN CPSF1 PIM1 KRIT1 NELFB SLC39A10 IAH1 RAB8B TMEM160 ZMYM3 ATG3 EMC1 LOXL1 PACRG STX5 FAM167B KIF5C HSPBP1 ZFYVE27 GBP4 SLC16A4 TTLL12 MYL5 LPAR1 FADS3 ZFTRAF1 CDC25A UNC5A IL15 CPED1 GLUL IFIT2 UBA1 NPTXR PPAN STK38 LIN28A SDC4 HECTD2 TRIB3 ARK2C CNPY2 INO80 POC1A FKBP10 PDGFD P2RX6 FASTK NRDC SRGAP1 ZNF639 PIGS PTGS2 PDCD7 RAB13 SLX9 SMIM13 LGMN SGCE RCN1 SERTAD3 SNCAIP SLC36A4 PTPRN DPYSL3 ANKIB1 TFE3 FPGS PHETA1 CCNE1 CYP39A1 MRPL47 POGLUT3 FOSB TCEAL4 RNF111 PLK3 ALX4 RPS14 FAN1 EIF3G BRINP1 MRPS28 IGFBP7 RECQL4 EMP1 POLR3K LIFR CDC42EP1 NRG4 MAPK8IP2 YBX1 NSG1 SQLE CDK5 MTHFS MXD3 SMAP2 PSMD5 PPP1R16A USF2 AFAP1L1 CYP4V2 MKNK1 OGFR NDUFS7 POLR2A SEPTIN3 ATP5MG SLC39A7 TYRO3 RPP25 CCL2 TCF12 USP25 RB1 POFUT1 PPP1R15B HLA-B PKN3 STING1 ZFY MRS2 RIMS2 CARMIL2 GGA2 TM2D3 WSB2 OLR1 PLOD2 S100A11 PROSER2 DYNLRB1 SIRT2 RBMS2 ACTN4 PRXL2B SLC16A7 IL1R1 PIK3CA KLF2 AGT PITPNA TUSC3 C12orf75 VDR PDGFB CDH2 AHNAK2 MGAT1 MASP1 UNC13A NMRAL1 CEP350 CFI THAP7 MMP3 SEZ6L2 GPKOW KTN1 UBTD1 KNL1 FASN SYNGR1 AKAP1 BLOC1S6 ORM2 ISOC2 IGSF10 HMGA1 CHMP1A B3GALT5 CHST14 MMAB HCN3 HSPD1 GSDMD TNFRSF11B SEC11C H2AC14 TRNP1 FBLIM1 PFDN6 CCDC102B KCTD12 FNBP1L PRIM1 SMOC1 TMT1B TSC22D3 XPNPEP3 PISD ETS2 UCK1 RMDN3 SRGN PGGT1B CCT7 PEMT ENG CCNL2 HLA-DPA1 TMEM80 SRM ANKEF1 FBXL12 KREMEN2 ACVR2A ADSL SERINC1 GPAA1 DOCK7 RIMS3 TMEM250 HSD17B10 KIF22 PTBP3 CELSR3 FBN1 MVP SPHK2 CCDC90B CPNE7 CENPB RCAN3 TMEM59 UBE4B CCDC92B UNC119B LGALS1 CLSTN1 S100A13 BAIAP2 MEIS2 NBDY TMEM230 EPHB4 PSMD7 SLC3A2 DDX11 LPCAT1 APLP1 EIF4H PTDSS2 PRDX1 WNT5B FAM162A EIF1AY ATL1 PPIF TBC1D2 AP3B2 EIF4A2 COQ8B AGAP1 SSNA1 HYAL3 RRP7A SEC61A1 SPAG4 MRPL2 INTS3 SNAPC1 LMBRD1 CTU1 YKT6 LRCH1 ATF5 RND3 PTDSS1 QPCT HSD17B2 NPTX1 CXXC1 MPI TMEM100 PPP2R5D GGT5 TRIM13 IGFBP5 TCF7L1 NOSIP VOPP1 CCNE2 DTYMK TMEM39B NDUFB5 TACC1 AHI1 ARHGEF2 SCG3 MGLL SLC7A5 ZNF280B PIEZO2 SIPA1L2 ITM2B KAT7 MFSD12 ARHGAP11A TSPAN17 BOP1 RBM4 HOMER3 GTPBP1 CXCL12 PRXL2A NAA38 ECPAS CYGB SPAG7 TMEM145 PARP10 RARRES2 NOL12 CUEDC1 GALNT18 BRIX1 DIPK2A TNS2 CEMIP2 BAK1 PPIC CD74 B4GALT5 CTSC SLC2A6 CLMP S100A16 RFWD3 RNPEPL1 CARD10 TRMT1 EFS CREB3 TAOK2 TMEM140 ADAMTS15 FLRT3 PTPRU INHBB ARL2 PRSS35 AKR1B1 MYH10 IER5L DEPTOR ZNF689 ARID2 SAT1 ULBP1 TGFB1 CD46 MYO1C CPD AP3B1 METTL23 STARD10 GDAP1 MZT2B ARSK FXYD5 CNN2 PYGB TSPAN7 SLC25A1 FAM53B SMARCA1 TMEM178B CALHM5 GLCCI1 TTLL7 PRKCI KHSRP UROD ZBTB45 IFFO2 HGH1 KIF16B YDJC CRYL1 PDE7B SERINC3 HAUS7 RUNDC3A RNF168 COMMD2 RAPGEF1 ZNF511 WLS NOL4L RPL22L1 GPS1 C17orf58 EIF2B3 NIPSNAP2 DCTN1 S100A4 CARS1 TAPBPL MTHFD2L TRIR PLS1 BMP7 NFIX CSNK2B IFT25 IER5 BNC2 PQBP1 ESYT1 SCRIB IGFBP6 EMC2 VKORC1 LRATD1 RIMKLA FXR2 ARLN SLC1A3 NDUFB8 SMAD3 PHLDA2 RPA3 PBX1 UNC5C TSC22D1 ADRM1 STMN3 ATP5IF1 MRPL28 DZIP1 PGAM1 PTPN14 GINS2 SLC14A1 TRAF7 UTY NDUFB7 RTL8C INCENP MED15 RBM48 ZNF282 TXNIP MADD AKT2 ROR2 CINP USF1 ETFDH RRP1 CYP27A1 DTX3 BCAR1 EGF FOXJ3 FAM167A RCC1 RRP1B RPUSD3 ALDH3A1 CHCHD3 SMIM20 RHOC NUDT1 OLFM1 HADH ERC1 WDR18 HMGN5 MAPK8IP3 HDAC7 SCYL1 POLR2E FCGRT CDK6 FLNA EXOSC5 POLD1 CYTL1 CSKMT CLPTM1 MFGE8 MN1 QKI HMGCS1 NEFH CAP2 SOAT1 FBXO45 TAF5L PLA2G4A IL6 RNF40 HNMT TCN2 IFI44 P4HA1 IFNGR1 ID1 MICAL1 PDZD11 APRT GLI3 TSSC4 SCN8A ZNF768 GCLC E4F1 PLCL2 RIMS1 MAP3K14 RPL41 BMP1 RPN2 CHST1 SHARPIN KEAP1 APH1B POR PMP22 SCG2 OSBPL2 PPP1R37 TDRKH SKAP2 PERP RUBCN TRPA1 HIVEP3 PHB1 PIAS4 CNKSR3 XRN1 SERPINB2 TUT4 HACD2 CDC37 OGFRL1 SLC44A2 AATF PELI3 SNF8 RBM47 NCKAP5 SHROOM3 DSCC1 CIZ1 ME1 MCRIP2 FUCA1 PGLS SERPINH1 CABP4 F2RL1 NSMF CERS5 SPSB3 MSX2 PLIN2 INTS1 FRMD6 SH3BP4 DHRS11 DDX3X PROS1 TNRC6A CPVL LRBA HSPA4L ATAD2 FKBP7 CX3CL1 HLTF CBX6 DHX30 PIP4P1 GCA TRAPPC1 ARV1 CEP19 KIFC2 NIT2 SVEP1 AXL SKIC2 ADGRL4 CEP131 IL13RA1 USP36 SARS2 AHSA1 CD82 ZBED3 AKAP8L PHF19 SNRPD3 CTU2 ODF2L NRBP1 ALKBH4 TMEM65 ITGA4 NFASC TBL3 UBQLN4 SLC27A5 HRAS MCUB SALL1 RHEB ST3GAL4 ZC3H7B DNM2 BAHD1 SORCS2 DGCR6L CDK8 NRM RRS1 DGAT1 HMX3 ZDHHC4 AP2M1 VPS39 COL18A1 MCCC1 SYMPK MUC12 BIRC3 PRXL2C NFIL3 CREB5 MAN1A1 H1-10 TAPBP CRIM1 TTF2 HTT BHLHE41 BOK CWF19L1 HUNK GRB10 JAK1 EIF4G1 WTIP IPO11 LIMS1 DHX37 FAM219B NRGN MCOLN2 ZNF415 INPP5B KIAA0232 AKT1S1 ABL1 ERCC6L2 SAMM50 POLR1G SKIL CST3 GPSM1 FIBCD1 KTI12 ZNF528 MX1 EXOSC4 TTLL4 ELAVL2 CYBC1 IFT52 ADISSP CCDC107 ECHDC1 TMUB2 AUP1 MFHAS1 ENOX1 NR2F2 ATP11A COX5A TBXAS1 SLC52A2 CKS1B KCNAB2 VPS45 RAB11FIP3 LY6E AURKB HACD3 MLPH PLXND1 DUSP4 LAYN RAB42 PIGQ SEPTIN6 TGFB2 MIA3 PPP1R14B MT-ATP8 PRPF31 CEMIP PLAT ZMAT3 CRY2 EPB41 ARMCX3 DTX3L BCL3 ZNF609
